Paper: PMC7486443
Gene lists read by software from the paper's tables and supplementary files (Rummagene). Names were converted to human gene symbols, whatever the organism studied; row order is not kept.

Column: mmc2.xlsx-Sheet_1_-_NAS011-01-p-00001_Dat-Table_S4_SCANMAX_REPORT_-_related_to_Fig_1
Caption: and little inhibition of all other kinases with the exception of TTK (“SCANMAX” file, **Table S4**)  Table S4. SCANMAX Table, Related to Figure 1Kinomescan of J54 inhibitory activity on human kinases
Genes (358): WEE2, MARK3, PIM3, BTK, MAPKAPK5, STK24, PRKCQ, RIOK1, AKT3, MAPK10, PKMYT1, STK36, DCLK2, COQ8A, MARK4, ACVR2A, CDK4, STK3, NUAK2, EPHA2, SGK2, EPHB2, ACVRL1, CAMK2A, MAP4K4, CHEK2, PIK3CD, PLK2, EIF2AK2, MAP3K5, ACVR1, PRKCE, SNRK, PTK2, EPHA7, CIT, STK17B, AURKC, CSNK1G1, SLK, ITK, CLK4, CDKL3, FLT1, AURKB, TNK1, GRK4, TAOK2, DAPK1, CLK3, NUAK1, TEC, CDC42BPG, MAP3K11, MAP3K10, TSSK3, BUB1, BMPR1A, SRPK2, LATS2, PTK6, MAP3K3, EPHA8, MAP4K5, PIM1, ULK2, CAMK1, GRK2, PKN2, CDC42BPB, CDK14, CDC42BPA, PAK2, CAMK1G, MAP2K3, CDKL1, CLK1, MAP2K4, CILK1, HIPK2, TGFBR1, HCK, PDGFRB, EIF2AK1, TXK, DSTYK, PAK3, STK17A, SYK, PRKCI, AURKA, GRK3, NEK7, MAPK9, PTK2B, GRK7, FES, MARK2, MAP4K1, EPHB3, CDK18, STK26, MARK1, IKBKE, TNK2, PI4KB, AKT1, PAK6, MAK, PRKG2, EPHB6, TAOK1, KDR, BMX, ERBB4, ULK1, NEK9, PIP4K2C, LTK, MAP2K6, SRPK3, CSNK1G2, CSNK1G3, MAP4K2, PHKG2, INSRR, ROCK2, LCK, VRK2, CDK11B, DYRK2, SRC, STK11, IKBKB, CDK7, EPHB1, PRKD3, CASK, SGK1, MAP2K2, PIK3CA, HASPIN, PRKG1, NTRK1, ANKK1, EPHA1, CDK11A, GSK3B, MAP2K1, DYRK1B, CDK16, WNK3, DCLK1, FGR, CDKL2, ERBB3, CSNK2A1, MET, PHKG1, CDK8, MAPK1, MKNK1, KIT, RIPK1, FGFR4, IGF1R, MAP3K20, NEK3, PRKCD, PIP5K1A, DMPK, CDK17, CDK13, PAK1, SRMS, TLK2, TNNI3K, NEK4, HUNK, ERBB2, CDK15, LIMK2, MAP3K9, MYO3B, IRAK4, ALK, STK25, MAPK3, SIK2, HIPK4, BMPR2, NEK10, CDK3, STK38L, NEK5, HIPK1, PAK4, PDGFRA, LATS1, BRSK1, LYN, MERTK, MAP4K3, INSR, FGFR1, PDPK1, BLK, SIK3, GAK, CHEK1, ROCK1, DAPK2, MYO3A, DCLK3, STK32A, PLK1, RIOK3, MATK, MAPK7, TBK1, DDR2, TLK1, MINK1, MAP2K7, HIPK3, PIK3C2B, DDR1, NLK, PIK3C2G, SRPK1, LIMK1, CAMK2D, TIE1, NEK2, MELK, BMP2K, NTRK3, MAPK8, RIOK2, NIM1K, NEK6, RET, STK33, IRAK1, MYLK4, MYLK2, TYRO3, BMPR1B, FRK, COQ8B, PRKX, MYLK, AAK1, MAP3K1, BRSK2, TRPM6, MAP3K4, AXL, MAPK15, EPHA3, CSNK1A1L, CSNK1D, PKN1, CAMKK1, CAMK1D, SBK1, PIM2, PAK5, CSNK2A2, PIKFYVE, DYRK1A, FGFR2, PIK3CB, FLT3, TESK1, MAP3K19, CAMK4, EPHA6, ACVR2B, TSSK1B, STK10, EPHA5, MAPKAPK2, CSNK1E, MAP3K6, WNK2, PRKCH, CSK, MUSK, EGFR, STK16, IRAK3, NEK11, CSF1R, FER, STK32B, SGK3, MKNK2, MST1R, WNK4, LRRK2, CDKL5, MST1, PRKD2, STK39, PRKD1, CAMK2G, AKT2, TAOK3, MAP3K13, TTK, MTOR, PIP4K2B, CDK2, ZAP70, BRAF, FYN, MAP2K5, CLK2, ROS1, EPHA4, WNK1, TEK, CDK5, STK35, PIK3C3, NEK1, PIK3CG, MAP3K15, STK32C, EPHB4, CAMKK2, ABL2, ACVR1B, FGFR3, RIPK4, PLK3, NTRK2, TGFBR2, RIPK2, FLT4, CHUK, CDK9, RAF1, PIP5K1C, RPS6KB1, TNIK, GSK3A, MAST1, CAMK2B, OSR1, ULK3, CSNK1A1, WEE1, PLK4, GRK1, DAPK3, MAP3K2

Column: mmc2.xlsx-Sheet_1_-_NAS011-01-p-00001_Dat-Unnamed_1
Caption: and little inhibition of all other kinases with the exception of TTK (“SCANMAX” file, **Table S4**)  Table S4. SCANMAX Table, Related to Figure 1Kinomescan of J54 inhibitory activity on human kinases
Genes (388): FGFR1, OXSR1, AKT1, TEK, PRKX, ACVR1B, DCLK1, CDK9, NEK11, CSNK1A1L, PLK1, MAP3K15, MINK1, MAP2K5, TGFBR2, NTRK3, EPHA5, EPHA3, PIK3C2G, NEK7, PIP5K1C, NEK9, ACVRL1, WNK3, PRKACA, MAPK3, PAK2, PRKCI, CDKL5, MAP3K2, PRKCE, TAOK1, HUNK, PDPK1, FLT3, CSNK1G3, STK26, LIMK2, RIOK1, PLK3, MYLK2, PIM3, LATS2, MAP4K3, RIPK4, CSF1R, GRK4, CDK11B, SGK3, MAP3K14, FLT1, RET, STK3, BTK, ITK, PRKCQ, MAPKAPK5, RAF1, MYO3A, CLK3, DCLK2, LYN, BMP2K, MAP2K1, PRKACB, MATK, TLK1, MST1R, MAPK10, DMPK, BMX, AURKC, MAP4K2, DAPK3, EPHA4, CDC42BPG, COQ8A, STK32C, PTK2B, CAMK2G, MAP3K10, GSK3A, EPHB1, BRSK1, SBK1, TSSK1B, CDKL1, PLK2, TYRO3, DDR1, CLK4, HIPK4, STK38, RPS6KA2, CSNK2A2, GAK, NEK4, HIPK3, JAK1, LCK, MAP4K5, ACVR2A, MAP2K6, PRKAA2, CSNK1G2, TYK2, STK24, DYRK1A, CSNK2A1, TEC, SGK1, PRKCH, CSNK1E, PIKFYVE, MAPK12, STK10, STK32B, MTOR, EIF2AK2, PRP4K, PIK3CG, FGFR4, EPHB2, JAK2, CAMK2A, STK33, MAP3K11, MAP3K5, SNRK, PIK3CB, FGFR2, EPHB6, LIMK1, ACVR1, EPHA6, MAP3K13, STK17A, PDGFRB, CDK15, SRPK3, MAPK8, ABL2, MET, MAPK4, CDK4, MAP2K7, EIF2AK4, ROS1, MERTK, FGR, STK35, MAP2K2, MAPK11, EPHA2, BMPR2, HIPK2, CAMKK1, AAK1, PHKG2, TESK1, SRC, CHEK1, CDK13, PAK3, SRPK2, PRKAA1, PKN2, MARK4, ALK, RPS6KA6, FER, MAST1, CDK17, NTRK2, MYLK4, CSNK1A1, CASK, IRAK1, LATS1, HASPIN, STK39, PKN1, NUAK1, WEE2, CDK3, PDGFRA, AKT3, SGK2, PIM2, DAPK2, STK32A, STK17B, CDK18, SLK, NEK5, BMPR1B, CDK16, TIE1, AURKA, AXL, EPHA1, PAK5, TNK1, WEE1, ZAP70, ANKK1, LRRK2, TNIK, FES, RIPK2, TNNI3K, CDK5, CHUK, MUSK, PIK3C2B, CDK19, MAP3K20, TSSK3, GRK7, MELK, YES1, NEK1, CDK8, IRAK3, CAMK2B, STK25, TTK, FYN, ULK1, MAK, IKBKB, AURKB, CSNK1G1, MAPK6, IGF1R, TXK, MAP3K6, LTK, PIK3CD, GRK3, CAMK1G, IRAK4, IKBKE, PRKD3, TGFBR1, RPS6KB1, RPS6KA4, SIK2, MAP3K19, DYRK1B, STK36, INSR, CSNK1D, DSTYK, NEK6, TRPM6, MARK3, RIOK2, MAPKAPK2, PIP5K1A, NEK3, JAK3, EPHB4, PHKG1, ABL1, ROCK1, FGFR3, MARK2, ERBB3, CSK, DYRK2, MAP3K9, CDC42BPB, PI4KB, BMPR1A, EGFR, TLK2, MARK1, CDKL3, WNK2, FLT4, ROCK2, AKT2, TNK2, CAMKK2, ULK3, MAP3K4, MAP2K3, CDK11A, RIPK1, EPHA8, CAMK1, WNK1, STK4, SRPK1, CIT, CILK1, KIT, DDR2, SYK, MYLK3, MAPK13, RPS6KA3, PTK2, BUB1, RPS6KA1, MAPK15, STK11, SIK1, DCLK3, PNCK, PAK6, STK16, CHEK2, CDK2, MKNK1, PIP4K2C, MAPK9, ERBB4, MAP2K4, PAK4, KDR, CAMK2D, TBK1, BLK, ERBB2, STK38L, INSRR, EIF2AK1, PLK4, TAOK2, PTK6, CDK7, EPHB3, MAPK1, PRKD2, PIP4K2B, PIK3C3, NTRK1, MAP3K1, MYLK, GRK2, GSK3B, MKNK2, FRK, PKMYT1, RPS6KA5, NLK, MAP4K1, VRK2, EPHA7, CDK14, CLK2, MYO3B, PRKG1, WNK4, CDKL2, BRAF, MAPK7, NEK10, HCK, PRKG2, COQ8B, PIK3CA, CAMK1D, CDC42BPA, MAPK14, PRKCD, CLK1, ACVR2B, ULK2, PAK1, TAOK3, HIPK1, PRKD1, MAP4K4, MAP3K7, GRK1, NUAK2, DAPK1, NEK2, SRMS, MAP3K12, MAP3K3, PIM1, BRSK2, CAMK4, RIOK3
